Paper: PMC6335188
Gene lists read by software from the paper's tables and supplementary files (Rummagene). Names were converted to human gene symbols, whatever the organism studied; row order is not kept.

Column: v1.xml-Table_3-Unnamed_0
Genes (39): EIF2B5 MMP25 DKK1 MRFAP1L1 ETV5 DAGLA BPIFB1 ABI2 PCSK9 AKR1D1 CAPN7 RAET1L FAF2 H2AC20 CHEK2 WFS1 MTF2 ZNF174 C1RL RCOR2 UGT1A3 HABP4 SNX4 AP3D1 UBE2S FAM114A2 CST5 ABR UBLCP1 TAPT1 LINGO1 ZNF721 RNF14 SP2 MFAP3 CSTF2 PCDHA11 PIGR NCAPD2

Column: v1.xml-Table_4-Unnamed_0
Genes (73): NCKAP1 NDUFB7 ETFRF1 E2F6 TPRN RNF144A AGPAT2 GADD45GIP1 MAGOHB KIAA2013 THEM6 TBC1D10A VAMP4 MZB1 CTXN2 ZUP1 DRC5 KCNK17 FATE1 DUSP26 ADA2 ZNF671 ATAD3A CEP57L1 CASP7 TRPM2 COX6A1 LDAF1 NKX2-4 LHB NDUFA11 ADGRD1 AURKAIP1 DPPA3 DERL3 ATP5MC2 MAF1 SURF2 WDR4 PDSS1 ABCA8 MAPK4 TCTA KCNE3 CD164 CHRD UQCRQ C4A CEP43 BOLA2 PEBP1 NTMT1 NOS1AP DDT SRR PLD1 NFKBIE PARVB LRSAM1 VCAN NUDT19 ECSIT EIF3G SSR2 ZFP41 VSTM5 KLK4 DMAC2 ANAPC2 SMYD4 PRSS37 CHMP1A GSN
